Paper: PMC7192580
Gene lists read by software from the paper's tables and supplementary files (Rummagene). Names were converted to human gene symbols, whatever the organism studied; row order is not kept.

Column: elife-53686.nxml--EAP
Caption: also shifted to shorter lifetimes (Figure 3Ciii, left panel), resulting in decreased median lifetimes (**Table 1**)  Quantitative summary of EAP experimentssiRNA or mutantα-PIP2CALMepsin1Eps15Eps15RFCHO1FCHO2ITSN1ITSN2NECAP1NECAP2SNX9
Genes (7): FCHO2, NECAP1, SNX9, ITSN2, ITSN1, NECAP2, FCHO1
